Paper: PMC9708734
Gene lists read by software from the paper's tables and supplementary files (Rummagene). Names were converted to human gene symbols, whatever the organism studied; row order is not kept.

Column: fendo-13-977254.nxml--Adverse_pregnancy_outcomes
Caption: higher risk of these adverse pregnancy outcomes, except foetal growth restriction and preeclampsia ( **Table 5**)  Association of serum NGAL levels with the risk of adverse pregnancy outcomesT1 (11.27 - 34.42)OR (95% CI)FGRLGACSPDPHPHDPEPPROM
Genes (5): CS, SERPINH1, PDC, GLS2, FGR
